Paper: PMC13619633
Gene lists read by software from the paper's tables and supplementary files (Rummagene). Names were converted to human gene symbols, whatever the organism studied; row order is not kept.

Column: 41467_2026_77304_MOESM6_ESM.xlsx-Supplementary_Data_4-Unnamed_2
Genes (155): ACE, ACTR1B, ADAM10, ADCY3, ADORA2B, AKAP8, ALG12, ALMS1, AMIGO1, AREL1, ARMC1, ASCC3, ASIC1, ASPHD1, ATG10, ATP5PO, BLOC1S2, BORCS7, BRWD1, BTBD1, C12orf43, C2orf69, CALCOCO2, CALU, CAMK2N1, CBX5, CCDC18, CCDC66, CD38, CDC14B, CENPV, CEP170, CFAP61, CHDH, CILK1, CLDN20, CLU, COG6, COX6B1, CPSF4, CRHR1, CUL3, CYP2D6, DENND1B, DGKQ, DHRS11, DISP2, DNAAF10, DNAJC19, ELP1, EMB, FAM180B, FBXL20, FEN1, FOXN2, FPGT, GALNT18, GATAD2A, GATB, GCAT, GGNBP2, GMPPB, GPNMB, GPR75, GRIN3A, H2BC4, HABP4, HMG20A, HYAL3, IFT56, INO80E, KANSL1, KAT8, KLF11, LMOD1, LRRC37A2, MAN2A1, MAP2K5, MAPK3, MAPT, MBLAC1, MBTPS1, MCM9, MED21, MED24, MEPCE, METTL13, MGAT3, MGMT, MICA, MTCH2, MTMR2, MUL1, MYO6, NAA80, NDFIP2, NDUFAF6, NEK4, NFATC3, NICN1, NMB, NT5C2, NUP42, NYAP2, OSBP2, PACS1, PALS2, PBX1, PCDHA9, PDE1A, PEAK1, PHF10, PLEKHM1, PNPO, POLR2A, POM121C, PPP2R2D, PREP, PRSS36, QRICH1, RAB23, RAB3B, RASSF3, RBL2, RBM23, RECQL4, RERE, RHOA, RMND1, RPS26, SCFD1, SENP6, SLC12A5, SLC26A1, SLC38A3, SLC60A1, SNAP91, SNX31, SRR, STK38L, STX19, STX1B, STX4, TMTC1, TRPS1, TSPAN14, TUFM, VPS41, WBP2NL, ZBTB22, ZBTB35, ZDHHC24, ZKSCAN8, ZNF592, ZSWIM7

Column: 41467_2026_77304_MOESM7_ESM.xlsx-Supplementary_Data_5-Unnamed_2
Genes (40): ADCY3, ALMS1, AMIGO1, AREL1, ARL17B, ASPHD1, CLU, CNNM2, COG6, CRHR1, CYP2D6, DHRS11, ELP1, EMB, FPGT, GATAD2A, GMPPB, GRK4, INO80E, KANSL1, MAPT, MTCH2, PALS2, PDE1A, QRICH1, RBM23, RERE, RPS26, SCFD1, SEMA3F, SLC12A5, SMDT1, SUDS3, WBP2NL, ZBTB22, ZBTB35, ZKSCAN8, ZSCAN23, ZSCAN26, ZSCAN29
